Paper: PMC7546368
Source: Rummagene, which extracts columns of genes from supplementary tables. Genes are given as human symbols even where the study used another organism, and not in the table's order.

Column: fmolb-07-580913.nxml--Gene
Caption: clear that the most significantly differential genes across conditions are involved in immune response (**Table 1**)  Differentially expressed genes driving grouping of the two distinctive treatment clustersDUSP6CSF3CXCL8CXCL1IL6EGR1HBEGFTNFAIP3CKAP5; SNORD67ARHGAP11A; ARHGAP11B
Genes (8): CSF3 CXCL1 CXCL8 DUSP6 EGR1 HBEGF IL6 TNFAIP3
